Paper: PMC8883549 (part 4 of 4)
Gene lists read by software from the paper's tables and supplementary files (Rummagene). Names were converted to human gene symbols, whatever the organism studied; row order is not kept.

Column: 2020_274258_MA_TABLES_SUPPL.xlsx-Table_S13-Table_S13_Fisher_tests_of_disease_association
Genes (82): ARID1A, ASH1L, ASXL1, ATM, ATP6AP1, ATP6V1B2, B2M, BCL10, BCL2, BCL6, BCL7A, BCOR, BIRC3, BIRC6, BTG1, BTG2, CARD11, CARD16, CCND1, CCND3, CD58, CD70, CD79A, CD79B, CDC27, CIITA, CREBBP, DDX3X, DTX1, DUSP2, EEF1A1, ELP2, EP300, EZH2, FAS, FOXO1, GNA13, GNAI2, H1-2, H1-4, H1-5, H2BC12, H2BC17, ID3, IGLL5, IRF4, IRF8, KLHL6, KMT2A, KMT2D, MEF2B, MYC, MYD88, NFKBIE, NOTCH1, NOTCH2, NSD2, PIK3C2G, PIM1, POU2AF1, PRDM1, PRKDC, PTEN, RB1, RFTN1, RHOA, SGK1, SMARCA4, SOCS1, SP140, SPEN, STAT6, TBL1XR1, TCF3, TET2, TMEM51, TNFAIP3, TNFRSF14, TP53, UBR5, XBP1, XPO1
